Paper: PMC10729426
Gene lists read by software from the paper's tables and supplementary files (Rummagene). Names were converted to human gene symbols, whatever the organism studied; row order is not kept.

Column: 12931_2023_2622_MOESM1_ESM.docx-0-Unnamed_0
Caption: of the three groups (32 proteins). All data were processed using R studio (R **1**)  Additional file 1: Figure S1. Variable selection for the RF classification model. Figure S2. Correlation matrix reporting Spearman’s correlation coefficient for BAL cells and lung function. Table S1. Cytokines and chemokines expression in BAL from ILD. Figure S3. Relative abundance of selected proteins for the established groups in ILD. Figure S4. Correlation matrix reporting Spearman’s correlation coefficient for cytokines and lung function in PLCH group. Table S2. Spearman´s correlation analysis for cytokines and lung function in PLCH group
Genes (43): CSF3, CCL5, FGF7, CXCL5, IL4, GDNF, IL10, CXCL13, CCL2, CCL7, HGF, IL15, EGF, NTF4, LIF, NTF3, CCL13, IGFBP1, PIGF, IL7, MIF, FGF6, TNFSF14, CCL8, CCL17, IGFBP4, IL5, KITLG, IGF1, IL13, IGFBP3, CSF1, IL3, CXCL9, TIMP1, IL6, BDNF, FGF4, VEGFA, CXCL10, CCL1, FGF9, IL2
